Paper: PMC12611799
Source: Rummagene, which extracts columns of genes from supplementary tables. Genes are given as human symbols even where the study used another organism, and not in the table's order.

Column: gutjnl-74-7-s001.pdf-0-Unnamed_2
Genes (40): ARID1A, ATM, AXIN2, BCORL1, BRCA2, CDKN2A, CSF3R, CTNNB1, EP300, ERBB2, ERCC5, FGF14, FLCN, GLI1, GRIN2A, HSP90AA1, KDM6A, KMT2A, KMT2B, KMT2C, MAP3K14, MAP3K4, MGA, MYD88, NOTCH1, NOTCH2, NTRK1, PDGFRA, PDK1, PIK3CA, PIK3CG, PMS1, PRKDC, PTPRT, RECQL4, RPS6KB2, SETD2, SH2B3, TGFBR2, TSHR

Column: gutjnl-74-7-s001.pdf-1-RANBP2
Genes (45): ADGRB3, ANK3, ARID3C, ATAD5, ATP12A, BDH1, CERS2, CIDEB, CPAP, CTNNB1, DGKG, DHRS7C, FANCA, FGB, HP, INSYN2B, JMJD1C, KLF6, MEIOC, MMP25, MYCBP2, NAAA, NACC2, NDN, NTHL1, OR51T1, PEG3, POLR3D, POT1, RECQL4, REEP6, RIMS1, SBNO2, SIM2, SLC2A8, SLC5A9, SLCO2B1, SNTG2, SPPL2C, SUPT7L, TLR6, TRIM48, UQCRQ, YTHDF3, ZNF618

Column: gutjnl-74-7-s001.pdf-3-TOLLIP
Genes (43): AASS, ACTL6A, ADGRF5, ALDOB, BAP1, BARX2, DLG1, ERO1A, FAM171A2, FAM43A, FLNB, FOXD3, GYS1, ITGA5, LRCH3, LRP10, MAGI1, MFNG, MLXIPL, MPDZ, NADSYN1, NEUROD1, NIT2, OSGEP, PAX1, PIBF1, PPP1R13B, PTEN, RABGAP1, RFX2, SDK1, SLITRK1, SPHKAP, TBC1D10B, TBCK, TNKS2, TRABD2B, TTN, UBR2, USP31, VWA3B, WFDC2, YAP1

Column: gutjnl-74-7-s001.pdf-5-FLNB
Genes (44): AASS, ACTL6A, ALDOB, CIT, DLG1, ERO1A, FAM171A2, FAM43A, FOXD3, GALNT11, GYS1, IRAK4, ITGA5, KHSRP, LRCH3, LRP10, LRP12, MAGI1, MAP3K7, MLXIPL, MPDZ, MPHOSPH10, MRPL34, NADSYN1, NIT2, OSGEP, PAX1, PGM1, PIBF1, PPP1R13B, PRPF8, PTEN, RABGAP1, SLITRK1, SRRM2, TBCK, TKFC, TNKS2, TOLLIP, TXLNB, UBR2, VPS13C, VWA3B, YAP1

Column: gutjnl-74-7-s001.pdf-7-SPIDR
Genes (44): ADAR, ADAT2, APOBEC2, AXIN1, CCDC97, CPNE6, CREB3L2, CSMD1, CTNNB1, CTR9, DHX8, EXD3, EXOC2, FBLN7, FZD6, HK3, IRF3, KIF22, KMT2D, MAGI1, MAPK8IP3, NUP210, OR2M2, OR3A2, PCLO, PHF3, PIK3CD, PPM1J, PPP1R12B, PPP4R3A, RAB18, RHBDL3, RPS6KA4, RTN4, SEPTIN9, SLCO5A1, STAT3, STXBP1, TBC1D8, TLE1, TMEM44, TPX2, VPS8, ZNF850

Column: gutjnl-74-7-s001.pdf-9-TPX2
Genes (44): ABCB5, ADAR, ADAT2, ADCY1, APOBEC2, AXIN1, CCDC97, CPNE6, CREB3L2, CSMD1, CTR9, EXD3, EXOC2, FBLN7, FHAD1, HSD11B1L, IGFN1, IRF3, KAT2A, KIF22, KPTN, MAGI1, MAP2K7, MAPK8IP3, OR2M2, PCLO, PHF3, PIK3CD, PLXNA4, PPFIA2, PPM1J, PPP1R12B, RAB11FIP3, RBM6, RGS3, RHBDL3, RTN4, SEPTIN9, STXBP1, TAS1R1, TBC1D8, TLE1, TMEM44, ZNF850

Column: gutjnl-74-7-s001.pdf-11-PCDHGA1
Genes (42): ACD, AHNAK, AHNAK2, ARID5B, ASS1, CELSR1, CLIC6, COL12A1, DMRTC2, EPHB6, FAT4, FGFR2, FOXA2, GJC2, GRIN3B, HK3, HSPA6, IGF1R, KRT37, LPP, MAST4, MPO, NEU2, PCDHB14, PCDHGB1, PRRC2C, PTCH1, RANBP2, RBM20, RGL2, ROR2, SDK1, SIMC1, SIRPG, SPI1, STOX2, UCP3, UNC5A, UTP14C, ZNF230, ZNF256, ZNF780A

Column: gutjnl-74-7-s001.pdf-13-CTNNB1
Genes (36): ADAT2, ARID2, ARID5B, AXIN1, BAP1, CERS2, CSMD1, CTNNB1, EGFL6, EGFR, FANCA, FBLN7, FZD6, HK3, KMT2D, LRP1, MAST4, MUC16, MUC4, NUP210, PHF3, PIK3CD, PPIG, PTEN, RANBP2, REEP6, SBNO2, SDK1, SHANK2, SNTG2, SPHKAP, TKFC, TPX2, UTP14C, WDR43, YTHDF3
